Paper: PMC4924651 (part 1 of 4)
Gene lists read by software from the paper's tables and supplementary files (Rummagene). Names were converted to human gene symbols, whatever the organism studied; row order is not kept.

Column: oncotarget-07-13416-s002.xlsx-Human_all_time_points-Table_S1_Differentially_expressed_genes_in_human_and_mouse
Caption: cell polarization condition compared to undifferentiated Th0 samples at least at one time point (**Table S1**)
Genes (1508): ABAT, ABCA1, ABCA2, ABCB1, ABCC4, ABCD2, ABCG1, ABCG2, ABHD14A-ACY1, ABHD17C, ABI3, ABTB3, ACOT7, ACSL6, ACSS1, ACTA2, ACVR1, ADA2, ADAM19, ADAM23, ADAMTSL2, ADAP1, ADARB2, ADD2, ADGRG1, ADORA2A, ADPRH, ADTRP, AEBP2, AFAP1, AFF1, AFF2, AFF3, AGFG2, AGK, AGRN, AHCYL2, AHNAK, AHR, AIM2, AJUBA, AK5, AKAP12, ALCAM, ALDH1L2, ALDH2, ALDH4A1, ALOX5, AMH, ANK1, ANK3, ANKRD30BL, ANKRD55, ANLN, ANXA1, ANXA2, ANXA2R, ANXA3, AOAH, APBA1, APBA2, APBB1IP, APBB2, APLP1, APOBEC3D, APOBR, APOC1, APOD, APOL1, APOL2, APOL6, AQP3, ARC, AREG, ARHGAP11A, ARHGAP25, ARHGAP31, ARHGAP8, ARHGEF12, ARHGEF3, ARID3B, ARID5A, ARID5B, ARMC12, ARRB1, ARRDC5, ARVCF, AS3MT, ASB2, ASCL2, ASPHD1, ASTL, ATF3, ATL1, ATM, ATOSB, ATP10A, ATP12A, ATP1A3, ATP1B1, ATP2B4, ATP6V1G2, ATP8A1, ATXN1, AUH, AURKB, AXIN2, AZIN2, B3GALNT1, B3GNT5, B3GNT9, B4GALNT4, B4GALT6, BAIAP2, BASP1, BATF, BATF3, BBC3, BCAR3, BCAT1, BCL11A, BCL2A1, BCL3, BCL6, BCOR, BDH1, BEX1, BFSP2, BHLHE40, BID, BIRC5, BLM, BMF, BMP1, BMPR2, BST1, BTBD19, BTLA, BTN2A2, C11orf21, C12orf42, C16orf54, C17orf58, C19orf38, C1R, C1orf162, C2, C2CD4D, C2orf92, C4BPB, C4orf46, C5AR1, CA2, CA6, CA8, CABLES1, CABP4, CACHD1, CACNA1I, CACNA2D4, CALD1, CALHM2, CALHM6, CAMK1, CAMK2B, CAMSAP2, CAPG, CAPN2, CAPN5, CAPS2, CARD16, CARMIL3, CASKIN2, CASP1, CASP4, CASS4, CAVIN1, CAVIN3, CBLB, CBR3, CBS, CBX4, CBX8, CCDC146, CCDC74A, CCDC74B, CCDC78, CCDC85C, CCDC88A, CCL2, CCL20, CCL22, CCL27, CCL7, CCNB1, CCND1, CCNG2, CCNI2, CCR2, CCR4, CCR6, CCT6B, CD101, CD109, CD160, CD1A, CD1C, CD200, CD200R1, CD22, CD248, CD27, CD274, CD276, CD300A, CD33, CD38, CD40LG, CD52, CD70, CD79B, CD84, CD9, CD99, CDC25C, CDC42BPA, CDC42BPB, CDC45, CDCP1, CDHR1, CDHR3, CDIN1, CDK6, CDKN1A, CDKN1C, CDKN2B, CDKN2C, CDKN3, CDR2L, CDRT4, CDYL2, CEACAM1, CEACAM21, CEND1, CENPK, CEP112, CEP15, CEP170B, CEP55, CFAP210, CFL2, CFP, CGAS, CGN, CGREF1, CHAC1, CHAF1B, CHN1, CHRM3, CHRNA6, CHST15, CHST2, CHST3, CHURC1-FNTB, CIB2, CIITA, CIMAP1B, CISH, CKAP2L, CKB, CLEC17A, CLEC2B, CLEC4D, CLIC1, CLIC3, CLIC5, CLMB, CMPK2, CMTM8, CNIH2, CNP, CNTNAP1, COL15A1, COL18A1, COL1A1, COL1A2, COL5A2, COL6A1, COL6A2, COL6A3, COL7A1, CORO2A, CORO6, COXFA4L3, CPLX1, CPM, CPNE5, CPNE7, CPT1A, CPVL, CPXM1, CR2, CRIM1, CRIP1, CRIP2, CRISPLD1, CRTAM, CSF1, CSF1R, CSF2, CSF3R, CSRP2, CST3, CST7, CSTF2T, CTH, CTIF, CTLA4, CTNNA1, CTNNAL1, CTNND1, CTSB, CTSH, CTSL, CTSS, CTTN, CUX2, CXCL13, CXCL16, CXCL8, CXCR3, CXCR5, CXXC5, CYB5R2, CYBC1, CYP1A1, CYP1B1, CYRIA, CYSLTR1, CYSLTR2, CYSTM1, CYTH1, CYTH3, CYTH4, DACT1, DACT3, DAPK1, DBH, DBP, DCUN1D3, DDAH2, DDIT4, DDR1, DDX60, DEFA3, DENND1A, DENND3, DEPP1, DGCR6, DGKH, DHDH, DHRS2, DHRS3, DHRS9, DIAPH3, DISC1, DIXDC1, DLEC1, DLG4, DLGAP4, DLL1, DMD, DMTN, DNAJB13, DNAJB5, DNAJC12, DNAJC18, DOCK6, DOK1, DOK2, DPEP2, DPF1, DPF3, DPP4, DRAM1, DRC4, DRP2, DSE, DTNBP1, DTX3L, DUSP1, DUSP10, DUSP29, DUSP4, DUSP5, DUSP6, DUSP8, DYNLT4, DYRK3, E2F2, E2F8, EBI3, ECE2, ECSCR, EDAR, EDEM1, EFCAB8, EFNA3, EGR2, EGR3, EGR4, EIF2AK2, EIF4EBP3, ELAPOR1, ELF3, ELFN1, ELL2, ELL3, ELOVL6, EMP1, ENOX1, ENPP2, ENTPD2, EPAS1, EPGN, EPHA1, EPHA4, EPHX2, EPN2, EPSTI1, ERP27, ERVH48-1, ESPL1, ESPN, ETNK2, ETV5, ETV6, EVA1A, EVA1C, EVI2A, EVL, F2R, F2RL1, F5, FAAH2, FADS1, FADS3, FAM111B, FAM131A, FAM167A, FAM174B, FAM184A, FAM186B, FAM43A, FAM89A, FAM89B, FAR2, FARS2, FAS, FASLG, FBXO15, FBXO6, FCAR, FCER1G, FCMR, FCRL3, FER, FERRY3, FES, FEZ1, FGD6, FGFBP2, FGFBP3, FGFR1, FGL2, FHIT, FHL3, FKBP5, FLI1, FLNA, FLT1, FLVCR2, FMNL2, FNBP1L, FNDC9, FOSB, FOSL1, FOSL2, FOXO1, FOXP3, FOXP4, FRAT1, FRMD4B, FRMD6, FRY, FSCN1, FSD1, FSD1L, FSTL3, FURIN, FUT7, FUT8, FYN, FZD1, G0S2, GAB2, GAD1, GADD45B, GADD45G, GAL, GALNT10, GALNT18, GALR2, GAPT, GAS2L3, GAS6, GATA3, GBGT1, GBP1, GBP2, GBP3, GBP4, GBP5, GCA, GCK, GCNT1, GCSAM, GCSAML, GDPD3, GDPD5, GDPGP1, GEM, GFI1, GFOD1, GIMAP4, GIMAP5, GIMAP7, GJC1, GLB1, GLB1L2, GLIPR1, GLIS2, GLRX, GLT1D1, GM2A, GMDS, GNA15, GNAI1, GNG10, GNG8, GNGT2, GPA33, GPAT3, GPBAR1, GPC1, GPR132, GPR146, GPR152, GPR157, GPR171, GPR174, GPR18, GPR19, GPR3, GPR35, GPR55, GPR65, GPR84, GPR87, GPRASP2, GPRIN1, GPRIN3, GRB7, GRHL1, GRIP1, GSAP, GSDME, GSE1, GSN, GSTA4, GTF2H2, GTF2IRD1, GUCY1A1, GUCY1B1, GZMA, GZMB, HAAO, HAGHL, HAPLN3, HBEGF, HCAR1, HCN3, HDAC9, HDGFL3, HECTD2, HEG1, HELB, HELZ2, HES1, HES4, HIC1, HID1, HIVEP1, HLA-DMA, HLA-DMB, HLA-DPB1, HLA-DQB1, HLA-DRA, HLA-DRB5, HMSD, HOMER2, HOPX, HPCAL4, HPGDS, HPSE, HRH2, HS3ST3B1, HSBP1L1, HSPA1A, HSPA1B, HSPA2, HSPG2, HVCN1, ICAM1, ICOSLG, ID1, ID2, ID3, IDS, IER3, IER5L, IFI16, IFI30, IFI35, IFI44, IFI44L, IFIH1, IFIT1, IFIT2, IFIT3, IFIT5, IFITM1, IFNAR2-IL10RB, IFNG, IFNLR1, IGF2BP3, IGFBP2, IGFBP4, IGFLR1, IGSF22, IGSF3, IGSF9B, IKZF2, IKZF3, IKZF4, IL10, IL10RA, IL12RB2, IL13, IL16, IL17A, IL17F, IL17RE, IL18RAP, IL1A, IL1B, IL1R1, IL1R2, IL1RN, IL2, IL21, IL22, IL23A, IL23R, IL24, IL26, IL2RB, IL3, IL32, IL33R, IL4I1, IL6, IL6ST, IL9, IL9R, ILDR2, INPP4B, INPP5F, INSIG1, IPCEF1, IQCN, IQGAP2, IQGAP3, IRF1, IRF2, IRF4, IRF7, IRF8, IRF9, IRS2, ISM1, ITGA1, ITGA2, ITGA3, ITGAE, ITGB2, ITGB7, ITIH4, ITK, ITM2A, IVNS1ABP, JAG2, JAK3, JAKMIP1, JAZF1, JPH1, JUN, JUNB, JUP, KAT2B, KCNA3, KCNA6, KCNC3, KCNC4, KCNH4, KCNJ15, KCNQ5, KCTD11, KDSR, KHDRBS3, KIAA0040, KIAA0408, KIAA0513, KIF11, KIF15, KIF18B, KIF1A, KIF1C, KIF26B, KIF5A, KIF5C, KIFC1, KIFC3, KISS1R, KLF10, KLF11, KLF2, KLF3, KLF4, KLF6, KLF7, KLHDC8B, KLHL13, KLHL15, KLHL29, KLHL3, KLHL6, KLRB1, KLRD1, KLRG1, KLRK1, KRAS, KRT72, KRT73, KRT79, KSR1, L1CAM, L3MBTL3, LACTB, LAG3, LAIR2, LAMA2, LAMA3, LAMB1, LAMP3, LAX1, LBH, LCN12, LCP1, LDHA, LDLR, LDLRAD4, LGALS1, LGALS3, LGALS8, LGMN, LIF, LIMA1, LIN7B, LINGO3, LINS1, LMCD1, LMNA, LMNB1, LOC730098, LOXL3, LPAR5, LPAR6, LPCAT2, LPIN3, LPL, LPP, LRATD2, LRFN3, LRP11, LRRC2, LRRC32, LRRC61, LRRN3, LSMEM1, LST1, LTA, LY6G5C, LY86, LY9, LY96, LYN, LYPD3, LYRM9, LYZ, MAF, MAFF, MAL, MALT1, MAML3, MAN1A1, MAN1C1, MANSC1, MAP1A, MAP1LC3A, MAP2K3, MAP2K6, MAP3K21, MAP3K5, MAP3K6, MAP3K8, MAP6D1, MAPK11, MAPK12, MAPK13, MAPK6, MAPKAPK3, MAPRE2, MAPRE3, MAST4, MAT2A, MB, MB21D2, MBP, MCAM, MCF2L2, MCOLN2, MCTP1, MDGA1, ME3, MEF2C, MELK, MELTF, MEST, METRNL, MEX3B, MFHAS1, MGAT5B, MICAL2, MICALL2, MIDN, MINDY1, MMP14, MMP2, MMP25, MMP9, MNMIP1, MORN2, MORN4, MPZ, MRC2, MT1X, MT2A, MTUS1, MUC1, MUC20, MVP, MX1, MX2, MYADM, MYB, MYD88, MYO1C, MYO1D, MYO1E, MYO1F, MYO1G, MYOF, MYORG, MZB1, NAB2, NAPSA, NARF, NCALD, NCEH1, NCF2, NCK2, NCR3, NCS1, NDFIP2, NDNF, NDRG4, NEK6, NELL2, NEU4, NEXN, NFATC1, NFIL3, NFIX, NFKBID, NFKBIZ, NHS, NHSL3, NIBAN2, NINJ2, NIPAL1, NIPAL4, NKD1, NKD2, NKG7, NLGN2, NLRC5, NLRP3, NLRP6, NOG, NOL10, NOTCH1, NPDC1, NPW, NQO1, NR2F6, NR4A1, NR4A2, NR4A3, NRIP3, NSG1, NT5C1B, NT5E, NTRK1, NTRK3, NUAK2, NUCB1, NUCB2, NUDCD1, NUDT8, OAF, OAS1, OAS2, OAS3, OASL, OCIAD2, OLAH, OLFM2, OSBP2, OSBPL10, OSBPL1A, OSBPL3, OSCP1, OSM, OTUD1, P2RY10, P2RY14, PACSIN3, PALD1, PALLD, PANX1, PAOX, PARD3, PARP11, PARP14, PARP9, PCBP3, PCOLCE, PCSK1N, PDCD1, PDE1B, PDE3B, PDE4A, PDE4D, PDE6G, PDE7B, PDIA5, PDLIM1, PELI1, PERP, PFKFB3, PGBD1, PGGHG, PGM2L1, PHACTR1, PHEX, PHF11, PHF6, PHLDA1, PHLDA2, PHLDA3, PHLDB1, PIEZO1, PIK3AP1, PIK3C2B, PIK3CG, PIK3IP1, PIK3R5, PIM1, PIM2, PIP4K2A, PIP4P2, PKIG, PLAAT3, PLAAT4, PLAC8, PLAGL1, PLAUR, PLB1, PLCH1, PLCXD2, PLEC, PLEK2, PLEKHA5, PLEKHO2, PLK2, PLLP, PLP2, PLPPR2, PLS1, PLSCR1, PLTP, PLXDC1, PLXNA4, PLXNB1, PLXNC1, PMEPA1, PNPLA7, PNRC1, POLD1, POLR3A, POPDC2, POU2AF1, POU2F2, PPARG, PPFIA3, PPFIBP2, PPM1N, PPP1R13L, PPP1R16B, PPP1R18, PPP1R3B, PPP1R9B, PPP3CA, PRDM1, PRDM8, PREX1, PRG4, PRKD3, PROB1, PROSER2, PRPS2, PRR5L, PRRT1, PRSS23, PRSS27, PSD3, PSMB9, PSTPIP1, PTCH1, PTGDS, PTGER2, PTGFRN, PTGIR, PTGR1, PTGS2, PTHLH, PTK2, PTK2B, PTK6, PTMS, PTPN14, PTPN22, PTPN6, PTPN9, PTPRO, PTTG1, PUS3, PUS7, PYCARD, PYHIN1, QPCT, QPCTL, RAB11FIP1, RAB11FIP5, RAB13, RAB15, RAB19, RAB20, RAB23, RAB25, RAB27A, RAB30, RAB37, RAB38, RAMP1, RAP1GAP, RAP1GAP2, RAPGEF3, RAPGEF6, RARG, RASGEF1B, RASGRF2, RASGRP3, RASGRP4, RASL11A, RASSF6, RB1, RBFOX2, RBM20, RBM43, RBM47, RBMS3, RBPJ, RBPMS, RCBTB2, RCSD1, RDH10, RDX, REC8, REEP2, RFX2, RGCC, RGL1, RGMB, RGS1, RGS14, RGS16, RGS2, RGS3, RHEBL1, RHOB, RHOBTB3, RHOC, RHOU, RIBC2, RIGI, RILPL1, RILPL2, RIMKLA, RIMKLB, RIN3, RIOX2, RIPK2, RNASEL, RND1, RNF144A, RNF157, RNF208, ROM1, ROR1, RORA, RORC, RRAD, RRM2, RRM2B, RSAD2, RTEL1, RTKN, RTN2, RTN4R, RTN4RL1, RTP4, RUBCNL, RUNX1, RXRA, RYR1, S100A10, S100A2, S100A4, S100A6, S100A8, SACK1F, SAMD3, SAMD4A, SAMD9, SAMD9L, SARDH, SATB1, SAXO5, SBF2, SBK1, SBNO2, SCG5, SCGB3A1, SCN1B, SCNN1A, SDC4, SEC14L2, SECTM1, SEL1L3, SELENOM, SEMA4A, SEMA7A, SEPHS2, SEPTIN10, SEPTIN11, SEPTIN5, SERPINA1, SERPINB1, SERPINB6, SERPINB8, SERPINB9, SESN3, SFMBT2, SFN, SFXN3, SGCB, SGK1, SGO1, SGPL1, SH2B3, SH2D2A, SH3RF1, SH3RF3, SHANK1, SHB, SHISA8, SIAH3, SIPA1L2, SIPA1L3, SIRPB1, SIRPG, SIRT1, SIT1, SKIL, SLAMF1, SLAMF6, SLC16A5, SLC16A7, SLC1A5, SLC22A1, SLC22A17, SLC25A4, SLC26A11, SLC27A2, SLC2A6, SLC2A8, SLC35E4, SLC35F3, SLC35G2, SLC39A14, SLC41A2, SLC43A2, SLC49A4, SLC6A9, SLC7A8, SLC9A3, SLC9A5, SLC9A7, SLC9A9, SLC9B2, SLFN11, SMAD3, SMAD7, SMARCA2, SMCO4, SMIM10L2A, SMIM14, SMIM3, SMKR1, SMOX, SMTNL1, SNAI3, SNPH, SNX18, SNX20, SNX30, SNX33, SOCS1, SOCS2, SOCS3, SORT1, SOS1, SP110, SPARC, SPATS2L, SPECC1, SPHK1, SPI1, SPINT1, SPIRE1, SPP1, SPR, SPRY2, SPRY4, SPSB1, SPTBN5, SRD5A3, SRPK3, SSH3, ST3GAL1, ST3GAL5, ST3GAL6, ST8SIA1, STAMBPL1, STAP1, STARD4, STAT1, STAT2, STAT3, STAT4, STBD1, STIMATE, STING1, STK3, STK38L, STOM, STRIP2, STX11, STX3, SULT1B1, SUSD1, SUSD6, SYK, SYN1, SYNE2, SYNGR3, SYNJ2, SYP, SYT11, SYTL2, SYTL3, TAC4, TAF4B, TAFA2, TAGLN3, TAMALIN, TAP1, TASL, TBC1D16, TBKBP1, TBL1X, TBX21, TC2N, TCAF2, TCEAL9, TCF7L2, TCP11L2, TEAD4, TENM1, TENT5A, TENT5C, TESC, TFEB, TFPI, TGFB1, TGFBI, TGFBR3, THBS1, THEM5, THEMIS, THUMPD2, TIAM2, TIFA, TIGIT, TIPE2, TIPE3, TLDC2, TLE2, TLR1, TLR5, TM6SF1, TMC6, TMC8, TMEM107, TMEM117, TMEM123, TMEM131L, TMEM154, TMEM200A, TMEM229B, TMEM52, TMEM70, TMEM86A, TMEM88, TMIGD2, TMPRSS3, TMPRSS5, TMPRSS6, TNF, TNFRSF10C, TNFRSF10D, TNFRSF11A, TNFRSF12A, TNFRSF13C, TNFRSF21, TNFRSF25, TNFRSF8, TNFRSF9, TNFSF10, TNFSF11, TNFSF12, TNFSF13B, TNFSF8, TNFSF9, TNIP3, TNNT3, TNS3, TNS4, TP53I3, TP53INP1, TPRG1, TPST1, TPST2, TRAF3IP3, TRAFD1, TRIB2, TRIM21, TRIM22, TRIM25, TRIM38, TRIM8, TRIP10, TRO, TRPM2, TSC22D3, TSHZ3, TSPAN13, TSPAN18, TSPAN32, TSPAN7, TTBK1, TTBK2, TTC24, TTN, TTYH2, TUBA4A, TUBA8, TUBB4A, TUFT1, TUSC3, TYMP, UBA7, UBALD2, UBASH3A, UBE2L6, UBR1, UCHL1, UCK2, UCN, UCP2, UEVLD, UPB1, UPP1, USP18, UTRN, VAMP1, VASH1, VAV1, VAV3, VDR, VIPR1, VLDLR, VNN2, VOPP1, VPS37B, VSIG1, WDR75, WDR86, WHAMM, WIPF1, WNT10A, WNT7A, WWC1, WWC2, XAF1, XCL1, YPEL4, ZBED2, ZBTB18, ZBTB20, ZBTB32, ZBTB7C, ZC2HC1C, ZC3H12A, ZC3H12D, ZDHHC11B, ZDHHC14, ZEB2, ZHX2, ZNF101, ZNF185, ZNF200, ZNF219, ZNF385A, ZNF460, ZNF563, ZNF575, ZNF613, ZNF704, ZNF75D, ZNF771, ZNF821, ZNF831, ZNF853, ZNRF1, ZSCAN31

Column: oncotarget-07-13416-s002.xlsx-Human_all_time_points-Unnamed_1
Caption: cell polarization condition compared to undifferentiated Th0 samples at least at one time point (**Table S1**)
Genes (1513): ABAT, ABCA1, ABCA2, ABCB1, ABCC4, ABCD2, ABCG1, ABCG2, ABHD17C, ABI3, ABTB3, ACOT7, ACSL6, ACSS1, ACTA2, ACVR1, ADA2, ADAM19, ADAM23, ADAMTSL2, ADAP1, ADARB2, ADD2, ADGRG1, ADORA2A, ADPRH, ADTRP, AEBP2, AFAP1, AFF1, AFF2, AFF3, AGFG2, AGK, AGRN, AHCYL2, AHNAK, AHR, AIM2, AJUBA, AK5, AKAP12, ALCAM, ALDH1L2, ALDH2, ALDH4A1, ALOX5, AMH, ANK1, ANK3, ANKRD30BL, ANKRD34A, ANKRD55, ANLN, ANXA1, ANXA2, ANXA2R, ANXA3, AOAH, APBA1, APBA2, APBB1IP, APBB2, APLP1, APOBEC3D, APOBR, APOC1, APOD, APOL1, APOL2, APOL6, AQP3, ARC, AREG, ARHGAP11A, ARHGAP25, ARHGAP31, ARHGAP8, ARHGEF12, ARHGEF3, ARID3B, ARID5A, ARID5B, ARMC12, ARRB1, ARRDC5, ARVCF, AS3MT, ASB2, ASCL2, ASPHD1, ASTL, ATF3, ATL1, ATM, ATOSB, ATP10A, ATP12A, ATP1A3, ATP1B1, ATP2B4, ATP6V1G2, ATP8A1, ATXN1, AUH, AURKB, AXIN2, B3GALNT1, B3GNT5, B3GNT9, B4GALNT4, B4GALT6, BAIAP2, BASP1, BATF, BATF3, BBC3, BCAR3, BCAT1, BCL11A, BCL2A1, BCL3, BCL6, BCOR, BDH1, BEX1, BFSP2, BHLHE40, BID, BIRC5, BLM, BMF, BMP1, BMPR2, BST1, BTBD19, BTLA, BTN2A2, C11orf21, C12orf42, C16orf54, C17orf58, C19orf38, C1R, C1orf162, C2, C2CD4D, C4BPB, C4orf46, C5AR1, CA2, CA6, CA8, CABLES1, CABP4, CACHD1, CACNA1I, CACNA2D4, CALD1, CALHM2, CALHM6, CAMK1, CAMK2B, CAMSAP2, CAPG, CAPN2, CAPN5, CAPS2, CARD16, CARMIL3, CASKIN2, CASP1, CASP4, CASS4, CAVIN1, CAVIN3, CBLB, CBR3, CBS, CBX4, CBX8, CCDC74A, CCDC74B, CCDC78, CCDC85C, CCDC88A, CCL2, CCL20, CCL22, CCL27, CCL3, CCL4, CCL5, CCL7, CCNB1, CCND1, CCNG2, CCNI2, CCR2, CCR4, CCR6, CCT6B, CD101, CD109, CD160, CD1A, CD1C, CD200, CD200R1, CD22, CD248, CD27, CD274, CD276, CD300A, CD33, CD38, CD40LG, CD52, CD70, CD79B, CD84, CD9, CD99, CDC25C, CDC42BPA, CDC42BPB, CDC45, CDCP1, CDHR1, CDHR3, CDIN1, CDK6, CDKN1A, CDKN1C, CDKN2B, CDKN2C, CDKN3, CDR2L, CDRT4, CDYL2, CEACAM1, CEACAM21, CEND1, CENPK, CEP112, CEP15, CEP170B, CEP55, CFAP210, CFL2, CFP, CGAS, CGN, CGREF1, CHAC1, CHAF1B, CHN1, CHRM3, CHRNA6, CHST15, CHST2, CHST3, CIB2, CIITA, CIMAP1B, CISH, CKAP2L, CKB, CLEC17A, CLEC2B, CLEC4D, CLIC1, CLIC3, CLIC5, CLMB, CMPK2, CMTM8, CNIH2, CNP, CNTNAP1, COL15A1, COL18A1, COL1A1, COL1A2, COL5A2, COL6A1, COL6A2, COL6A3, COL7A1, CORO2A, CORO6, COXFA4L3, CPLX1, CPM, CPNE5, CPNE7, CPT1A, CPVL, CPXM1, CR2, CRIM1, CRIP1, CRIP2, CRISPLD1, CRTAM, CSF1, CSF1R, CSF2, CSF3R, CSRP2, CST3, CST7, CSTF2T, CTH, CTIF, CTLA4, CTNNA1, CTNNAL1, CTNND1, CTSB, CTSH, CTSL, CTSO, CTSS, CTTN, CUX2, CXCL13, CXCL16, CXCL8, CXCR3, CXCR5, CXXC5, CYB5R2, CYBC1, CYP1A1, CYP1B1, CYRIA, CYSLTR1, CYSLTR2, CYSTM1, CYTH1, CYTH3, CYTH4, DACH1, DACT1, DACT3, DAPK1, DBH, DBP, DCUN1D3, DDAH2, DDIT4, DDR1, DDX60, DEFA3, DENND1A, DENND3, DEPP1, DGCR6, DGKH, DHDH, DHRS2, DHRS3, DHRS9, DIAPH3, DISC1, DIXDC1, DLEC1, DLG4, DLGAP4, DLL1, DMD, DMTN, DNAJB13, DNAJB5, DNAJC12, DNAJC18, DOCK6, DOK1, DOK2, DPEP2, DPF1, DPF3, DPP4, DRAM1, DRC4, DRP2, DSE, DTNBP1, DTX3L, DUSP1, DUSP10, DUSP29, DUSP4, DUSP5, DUSP6, DUSP8, DYNLT4, DYRK3, E2F2, E2F8, EBI3, ECE2, ECSCR, EDAR, EDEM1, EFCAB8, EFNA3, EGR2, EGR3, EGR4, EIF2AK2, EIF4EBP3, ELAPOR1, ELF3, ELL2, ELL3, ELOVL6, EMP1, ENOX1, ENPP2, ENTPD2, EPAS1, EPGN, EPHA1, EPHA4, EPHX2, EPN2, EPOP, EPSTI1, ERP27, ERVH48-1, ESPL1, ESPN, ETNK2, ETV5, ETV6, EVA1A, EVA1C, EVI2A, EVL, F2R, F2RL1, F5, FAAH2, FADS1, FADS3, FAM111B, FAM131A, FAM167A, FAM174B, FAM184A, FAM186B, FAM43A, FAM89A, FAM89B, FAR2, FARS2, FAS, FASLG, FBXO15, FBXO6, FCAR, FCER1G, FCGBP, FCMR, FCRL3, FER, FERRY3, FES, FEZ1, FGD6, FGFBP2, FGFBP3, FGFR1, FGL2, FHIT, FHL3, FKBP5, FLI1, FLNA, FLT1, FMNL2, FNBP1L, FNDC9, FNTB, FOSB, FOSL1, FOSL2, FOXO1, FOXP3, FOXP4, FRAT1, FRMD4B, FRMD6, FRY, FSCN1, FSD1, FSD1L, FSTL3, FURIN, FUT7, FUT8, FYN, FZD1, G0S2, GAB2, GAD1, GADD45B, GADD45G, GAL, GALNT10, GALNT18, GALR2, GAPT, GAS2L3, GAS6, GATA3, GBGT1, GBP1, GBP2, GBP3, GBP4, GBP5, GCA, GCK, GCNT1, GCSAM, GCSAML, GDF10, GDPD3, GDPD5, GDPGP1, GEM, GFI1, GFOD1, GIMAP4, GIMAP5, GIMAP7, GJC1, GLB1, GLB1L2, GLIPR1, GLIS2, GLRX, GLT1D1, GM2A, GMDS, GNA15, GNAI1, GNG10, GNG8, GNGT2, GPA33, GPBAR1, GPC1, GPR132, GPR146, GPR152, GPR157, GPR171, GPR174, GPR18, GPR19, GPR3, GPR35, GPR55, GPR65, GPR84, GPR87, GPRASP2, GPRIN1, GPRIN3, GRB7, GRHL1, GRIP1, GSAP, GSDME, GSE1, GSN, GSTA4, GTF2H2, GTF2IRD1, GUCY1A1, GUCY1B1, GZMA, GZMB, HAAO, HAGHL, HAPLN3, HBEGF, HCAR1, HCN3, HDAC9, HECTD2, HEG1, HELB, HES1, HES4, HIC1, HID1, HIVEP1, HLA-DMA, HLA-DMB, HLA-DPB1, HLA-DQB1, HLA-DRA, HLA-DRB5, HMSD, HOMER2, HOPX, HPCAL4, HPGDS, HPSE, HRH2, HS3ST3B1, HSBP1L1, HSPA1A, HSPA1B, HSPA2, HSPG2, HVCN1, ICAM1, ICOSLG, ID1, ID2, ID3, IDS, IER3, IER5L, IFI16, IFI30, IFI35, IFI44, IFI44L, IFIH1, IFIT1, IFIT2, IFIT3, IFIT5, IFITM1, IFNG, IFNLR1, IGF2BP3, IGFBP2, IGFBP4, IGFLR1, IGSF22, IGSF3, IGSF9B, IKBKE, IKZF2, IKZF3, IKZF4, IL10, IL10RA, IL12RB2, IL13, IL16, IL17A, IL17F, IL17RE, IL18RAP, IL1A, IL1B, IL1R1, IL1R2, IL1RN, IL2, IL21, IL22, IL23A, IL23R, IL24, IL26, IL2RB, IL3, IL32, IL33R, IL4I1, IL6, IL6ST, IL9, IL9R, ILDR2, INPP4B, INPP5F, INSIG1, IPCEF1, IQCJ-SCHIP1, IQCN, IQGAP2, IQGAP3, IRF1, IRF2, IRF4, IRF7, IRF8, IRF9, IRS2, ISM1, ITGA1, ITGA2, ITGA3, ITGAE, ITGB2, ITGB7, ITIH4, ITK, ITM2A, IVNS1ABP, JAG2, JAK3, JAKMIP1, JAZF1, JPH1, JUN, JUNB, JUP, KAT2B, KCNA3, KCNA6, KCNC3, KCNC4, KCNH4, KCNJ15, KCNQ5, KCTD11, KDSR, KHDRBS3, KIAA0040, KIAA0408, KIAA0513, KIF11, KIF15, KIF18B, KIF1A, KIF1C, KIF26B, KIF5A, KIF5C, KIFC1, KIFC3, KISS1R, KLF10, KLF11, KLF2, KLF3, KLF4, KLF6, KLF7, KLHDC8B, KLHL13, KLHL15, KLHL23, KLHL29, KLHL3, KLHL6, KLRB1, KLRD1, KLRG1, KLRK1, KRAS, KRT72, KRT73, KRT79, KSR1, L1CAM, L3MBTL3, LACTB, LAG3, LAIR2, LAMA2, LAMA3, LAMB1, LAMP3, LAX1, LBH, LCN12, LCP1, LDHA, LDLR, LDLRAD4, LENG9, LGALS1, LGALS3, LGALS8, LGMN, LIF, LIMA1, LIN7B, LINGO3, LINS1, LMCD1, LMNA, LMNB1, LOC102724971, LOXL3, LPAR5, LPAR6, LPCAT2, LPIN3, LPL, LPP, LRATD2, LRFN3, LRP11, LRRC2, LRRC32, LRRC61, LRRN3, LSMEM1, LST1, LTA, LY6G5C, LY86, LY9, LY96, LYN, LYPD3, LYRM9, LYZ, MAF, MAFF, MAL, MALT1, MAML3, MAN1A1, MAN1C1, MANSC1, MAP1A, MAP1LC3A, MAP2K3, MAP2K6, MAP3K5, MAP3K6, MAP3K8, MAP6D1, MAPK11, MAPK12, MAPK13, MAPK6, MAPKAPK3, MAPRE2, MAPRE3, MAST4, MAT2A, MB, MB21D2, MBP, MCAM, MCF2L2, MCOLN2, MCTP1, MDGA1, ME3, MEF2C, MELK, MELTF, MEST, METRNL, MEX3B, MFHAS1, MGAT5B, MICAL2, MICALL2, MIDN, MINDY1, MMP14, MMP2, MMP25, MMP9, MNMIP1, MORN2, MORN4, MPZ, MRC2, MT1HL1, MT1X, MT2A, MTUS1, MUC1, MUC20, MUSTN1, MVP, MX1, MX2, MYADM, MYB, MYD88, MYO1C, MYO1D, MYO1E, MYO1F, MYO1G, MYOF, MYORG, NAB2, NAPSA, NARF, NBL1, NCALD, NCEH1, NCF2, NCK2, NCR3, NCS1, NDFIP2, NDNF, NDRG4, NEK6, NELL2, NEU4, NEXN, NFATC1, NFIL3, NFIX, NFKBID, NFKBIZ, NHS, NHSL3, NIBAN2, NINJ2, NIPAL1, NIPAL4, NKD1, NKD2, NKG7, NLGN2, NLRC5, NLRP3, NLRP6, NOG, NOL10, NOTCH1, NPDC1, NPW, NQO1, NR2F6, NR4A1, NR4A2, NR4A3, NRIP3, NT5C1B, NT5E, NTRK1, NTRK3, NUAK2, NUCB1, NUCB2, NUDCD1, NUDT8, OAF, OAS1, OAS2, OAS3, OASL, OCIAD2, OLAH, OLFM2, OSBP2, OSBPL10, OSBPL1A, OSBPL3, OSCP1, OSM, OTUD1, P2RY10, P2RY14, PACSIN3, PALD1, PALLD, PALM2AKAP2, PANX1, PAOX, PARD3, PARP11, PARP14, PARP9, PCBP3, PCGF2, PCOLCE, PCSK1N, PDCD1, PDE1B, PDE3B, PDE4A, PDE4D, PDE6G, PDE7B, PDIA5, PDLIM1, PELI1, PERP, PFKFB3, PGBD1, PGGHG, PGM2L1, PHACTR1, PHEX, PHF11, PHF6, PHLDA1, PHLDA2, PHLDA3, PHLDB1, PIEZO1, PIK3AP1, PIK3C2B, PIK3CG, PIK3IP1, PIK3R5, PIK3R6, PIM1, PIM2, PIP4K2A, PIP4P2, PKIG, PLAAT3, PLAAT4, PLAC8, PLAGL1, PLAUR, PLB1, PLCH1, PLCXD2, PLEC, PLEK2, PLEKHA5, PLEKHO2, PLK2, PLLP, PLP2, PLS1, PLSCR1, PLTP, PLXDC1, PLXNA4, PLXNB1, PLXNC1, PMEPA1, PNPLA7, PNRC1, POLD1, POLR3A, POPDC2, POU2AF1, POU2F2, PPARG, PPFIA3, PPFIBP2, PPM1N, PPP1R13L, PPP1R16B, PPP1R18, PPP1R3B, PPP1R9B, PPP3CA, PRDM1, PRDM8, PREX1, PRG4, PRKD3, PROSER2, PRPS2, PRR33, PRR5L, PRRT1, PRSS23, PRSS27, PSD3, PSMB9, PSTPIP1, PTCH1, PTGDS, PTGER2, PTGFRN, PTGIR, PTGR1, PTGS2, PTHLH, PTK2, PTK2B, PTK6, PTMS, PTPN14, PTPN22, PTPN6, PTPN9, PTPRO, PTTG1, PUS3, PUS7, PYCARD, PYHIN1, QPCT, QPCTL, RAB11FIP1, RAB11FIP5, RAB13, RAB15, RAB19, RAB20, RAB23, RAB25, RAB27A, RAB30, RAB37, RAB38, RAMP1, RAP1GAP, RAP1GAP2, RAPGEF3, RAPGEF6, RARG, RASGEF1B, RASGRF2, RASGRP3, RASGRP4, RASL11A, RASSF6, RB1, RBFOX2, RBM20, RBM43, RBM47, RBMS3, RBPJ, RBPMS, RCBTB2, RCSD1, RDH10, RDX, REC8, REEP2, RFX2, RGCC, RGL1, RGMB, RGS1, RGS14, RGS16, RGS2, RGS3, RHEBL1, RHOB, RHOBTB3, RHOC, RHOU, RIBC2, RIGI, RILPL1, RILPL2, RIMKLA, RIMKLB, RIN3, RIOX2, RIPK2, RNASEL, RND1, RNF144A, RNF157, RNF208, ROM1, ROR1, RORA, RORC, RRAD, RRM2, RRM2B, RSAD2, RTKN, RTN2, RTN4R, RTN4RL1, RTP4, RUBCNL, RUNX1, RXRA, RYR1, S100A10, S100A2, S100A4, S100A6, S100A8, SACK1F, SAMD3, SAMD4A, SAMD9, SAMD9L, SARDH, SATB1, SAXO5, SBF2, SBK1, SBNO2, SCG5, SCGB3A1, SCN1B, SCNN1A, SDC4, SEC14L2, SECTM1, SEL1L3, SEMA4A, SEMA7A, SEPHS2, SEPTIN10, SEPTIN11, SEPTIN5, SERPINA1, SERPINB1, SERPINB6, SERPINB8, SERPINB9, SESN3, SFMBT2, SFN, SFXN3, SGCB, SGK1, SGO1, SGPL1, SH2B3, SH2D2A, SH3RF1, SH3RF3, SHANK1, SHB, SHISA8, SIAH3, SIPA1L2, SIPA1L3, SIRPB1, SIRPG, SIRT1, SIT1, SKIL, SLAMF1, SLAMF6, SLC16A5, SLC16A7, SLC1A5, SLC22A1, SLC22A17, SLC25A4, SLC26A11, SLC27A2, SLC2A6, SLC2A8, SLC35E4, SLC35F3, SLC35G2, SLC39A14, SLC41A2, SLC43A2, SLC49A4, SLC6A9, SLC7A8, SLC9A3, SLC9A5, SLC9A7, SLC9A9, SLC9B2, SLFN11, SMAD3, SMAD7, SMARCA2, SMCO4, SMIM14, SMOX, SMTNL1, SNAI3, SNPH, SNX18, SNX20, SNX30, SNX33, SOCS1, SOCS2, SOCS3, SOD2, SORT1, SOS1, SP110, SPARC, SPATS2L, SPECC1, SPHK1, SPI1, SPINT1, SPIRE1, SPON1, SPP1, SPR, SPRY2, SPRY4, SPSB1, SPTBN5, SRD5A3, SRPK3, SRXN1, SSH3, SSTR3, ST3GAL1, ST3GAL5, ST3GAL6, ST8SIA1, STAMBPL1, STAP1, STARD4, STAT1, STAT2, STAT3, STAT4, STBD1, STIMATE, STING1, STK3, STK38L, STOM, STRIP2, STX11, STX3, SULT1B1, SUSD1, SUSD6, SYK, SYN1, SYNE2, SYNGR3, SYNJ2, SYP, SYT11, SYTL2, SYTL3, TAC4, TAF4B, TAFA2, TAGLN3, TAMALIN, TAP1, TASL, TBC1D16, TBKBP1, TBL1X, TBX21, TC2N, TCAF2, TCEAL9, TCF7L2, TCP11L2, TEAD4, TENM1, TENT5A, TENT5C, TESC, TFEB, TFPI, TGFB1, TGFBI, TGFBR3, THBS1, THEM5, THEMIS, THUMPD2, TIAM2, TIFA, TIGIT, TIPE2, TIPE3, TLDC2, TLE2, TLR1, TLR5, TM6SF1, TMC6, TMC8, TMEM107, TMEM117, TMEM123, TMEM131L, TMEM154, TMEM200A, TMEM229B, TMEM52, TMEM70, TMEM86A, TMEM88, TMIGD2, TMPRSS3, TMPRSS5, TMPRSS6, TNF, TNFRSF10C, TNFRSF10D, TNFRSF11A, TNFRSF12A, TNFRSF13C, TNFRSF21, TNFRSF25, TNFRSF8, TNFRSF9, TNFSF10, TNFSF11, TNFSF12, TNFSF13B, TNFSF8, TNFSF9, TNIP3, TNNT3, TNS3, TNS4, TP53I3, TP53INP1, TPRG1, TPST1, TPST2, TRAF3IP3, TRAFD1, TRIB2, TRIM21, TRIM22, TRIM25, TRIM38, TRIM8, TRIP10, TRO, TRPM2, TSC22D3, TSHZ3, TSPAN13, TSPAN18, TSPAN32, TSPAN7, TTBK1, TTBK2, TTC24, TTN, TTYH2, TUBA4A, TUBA8, TUBB3, TUFT1, TUSC3, TXNIP, TYMP, UBA7, UBALD2, UBASH3A, UBE2L6, UBR1, UCHL1, UCK2, UCN, UCP2, UEVLD, UPB1, UPP1, USP18, UTRN, VAMP1, VASH1, VAV1, VAV3, VDR, VIPR1, VLDLR, VNN2, VOPP1, VPS37B, VSIG1, WDR75, WDR86, WHAMM, WIPF1, WNT10A, WNT7A, WWC1, WWC2, XAF1, XCL1, YPEL4, ZBED2, ZBTB18, ZBTB20, ZBTB32, ZBTB7C, ZC2HC1C, ZC3H12A, ZC3H12D, ZDHHC11B, ZDHHC14, ZEB2, ZHX2, ZNF101, ZNF185, ZNF200, ZNF219, ZNF268, ZNF385A, ZNF460, ZNF563, ZNF575, ZNF613, ZNF704, ZNF75D, ZNF771, ZNF821, ZNF831, ZNRF1, ZSCAN31

Column: oncotarget-07-13416-s009.xlsx-Stat3-Maf-Batf-Irf4-Genes_predicted_to_be_bound_by_STAT3
Caption: overlap of predicted target genes between the species was found (Figure 3C, Figure S4, **Table S8**)
Genes (22): APBB1IP, ARHGAP25, BATF, CD40LG, CST7, CTLA4, DTX3L, ETV6, GIMAP5, ICAM1, IL9, IRF8, IRF9, LAG3, LMNA, MAFF, MX1, OSM, RGS1, SBNO2, SOCS3, TNF

Column: oncotarget-07-13416-s009.xlsx-Stat3-Maf-Batf-Irf4-Unnamed_1
Caption: overlap of predicted target genes between the species was found (Figure 3C, Figure S4, **Table S8**)
Genes (45): APBB1IP, ARHGAP25, ARHGEF3, ATXN1, BATF, CD40LG, CST7, CTLA4, CXCR5, DTX3L, ELOVL6, EMP1, ETV6, FES, FLI1, FOS, GIMAP5, GIMAP7, GPRIN3, HELZ2, HIC1, ICAM1, IL9, IRF8, IRF9, LAG3, LMNA, LRATD2, MAFF, MAP3K1, MX1, NFATC1, NR4A2, OSM, PGGHG, RGS1, RHOB, RUNX1, SBNO2, SEPTIN11, SKIL, SOCS3, SPSB1, TIGIT, TNF
